Paper: PMC4298731 (part 2 of 3)
Source: Rummagene, which extracts columns of genes from supplementary tables. Genes are given as human symbols even where the study used another organism, and not in the table's order.

Column: srep07857-s2.xls-SI_03_SCNA_LowPass_genes_amp-Unnamed_23
Caption: Supplementary InformationSupplementary tables
Genes (5): XPNPEP3 MRGPRD AP5Z1 SEC22B MC3R

Column: srep07857-s2.xls-SI_03_SCNA_LowPass_genes_amp-Unnamed_24
Caption: Supplementary InformationSupplementary tables
Genes (5): MRGPRF MYT1 KDELR2 L3MBTL2 CHD1L

Column: srep07857-s2.xls-SI_03_SCNA_LowPass_genes_amp-Unnamed_25
Caption: Supplementary InformationSupplementary tables
Genes (5): ADAP1 PHF5A MRPL21 PDE4DIP NFATC2

Column: srep07857-s2.xls-SI_03_SCNA_LowPass_genes_amp-Unnamed_26
Caption: Supplementary InformationSupplementary tables
Genes (5): TPCN2 SV2A DNAJB7 NTSR1 IQCE

Column: srep07857-s2.xls-SI_03_SCNA_LowPass_genes_amp-Unnamed_27
Caption: Supplementary InformationSupplementary tables
Genes (5): OPRL1 RBM8A CHADL LTO1 SUN1

Column: srep07857-s2.xls-SI_03_SCNA_LowPass_genes_amp-Unnamed_28
Caption: Supplementary InformationSupplementary tables
Genes (5): WIPI2 POLR3H PCK1 DEFB108B SF3B4

Column: srep07857-s2.xls-SI_04_SCNA_SNP_genes_del-genes_in_wide_peak
Caption: Supplementary InformationSupplementary tables
Genes (26): ACAA1 ADCY7 ABCA4 ADRA1B CDKN2A ZMYND11 KIF1A ACACB ACP2 PTPRD PDE4D ADCY2 APBA2 PTEN SERPINA3 NAT1 PRKN PARP4 ATP4B CDK11B AMH NECTIN1 ACTC1 RBFOX1 ADAM8 AADAC

Column: srep07857-s2.xls-SI_04_SCNA_SNP_genes_del-Unnamed_6
Caption: Supplementary InformationSupplementary tables
Genes (22): ACADM ATP7B ATP5F1D ACVR2B UTF1 APBA2 ACTN1 DIP2C ADRB2 APRT AMFR ALOX5AP KLLN ADAM10 CDH9 ACADS CHRNA7 BOK ACP3 DFFB ACTN3 NAT2

Column: srep07857-s2.xls-SI_04_SCNA_SNP_genes_del-Unnamed_7
Caption: Supplementary InformationSupplementary tables
Genes (20): ADORA3 ATP12A ANXA6 AZU1 TRPM1 APBA2 ALDH2 BBS2 ACTL6A CDH10 AQP9 DTYMK TUBB8 KLF5 ACYP1 ADRA1A DVL1 ACY1 VENTX GRK2

Column: srep07857-s2.xls-SI_04_SCNA_SNP_genes_del-Unnamed_8
Caption: Supplementary InformationSupplementary tables
Genes (19): AKT1 KNDC1 ADCY5 APAF1 HCN2 ATOX1 CA5A B2M CBLN1 APLNR AGL MEGF6 ANGPT2 ALAS1 GPC1 CDH12 AQP9 SCG5 ATP7B

Column: srep07857-s2.xls-SI_04_SCNA_SNP_genes_del-Unnamed_9
Caption: Supplementary InformationSupplementary tables
Genes (18): BSG ADPRH GPR35 ALDH3B1 BRCA2 CBFA2T3 ALX3 ASAH1 B2M ARL1 CAMK2A CDH8 CDH18 AMT RCBTB2 GABRD ARG2 TJP1

Column: srep07857-s2.xls-SI_04_SCNA_SNP_genes_del-Unnamed_10
Caption: Supplementary InformationSupplementary tables
Genes (18): BDKRB1 CES1 CDC34 ALDH3B2 CAMLG APEH BUB1B AGTR1 GNB1 ASCL1 CDH13 AMPD1 ARHGAP11A KLF5 HDLBP ATP6V1B2 CLN5 CTNND2

Column: srep07857-s2.xls-SI_04_SCNA_SNP_genes_del-Unnamed_11
Caption: Supplementary InformationSupplementary tables
Genes (18): CETP FAN1 ARF4 ATP2A2 CAPN3 NDUFA10 ZBTB48 BLK CCNG1 COL4A1 BUB1B CDH15 AHSG DAP BDKRB2 CIRBP ARHGAP1 AMPD2

Column: srep07857-s2.xls-SI_04_SCNA_SNP_genes_del-Unnamed_12
Caption: Supplementary InformationSupplementary tables
Genes (18): CHRM5 ALCAM RHOA PEX10 CD14 CDK8 ZFP36L1 CNGB1 ENTREP2 CAPN3 AMY1A ATP2B1 BMP1 CNN2 DNAH5 COX4I1 COL4A2 ARL2

Column: srep07857-s2.xls-SI_04_SCNA_SNP_genes_del-Unnamed_13
Caption: Supplementary InformationSupplementary tables
Genes (18): CD74 CPB2 CYBA PRKCZ BCL7A MTRR CALM1 CHRM5 BAD AMY1B CSNK2A2 CDX2 ATP2B2 APOD POLR3D CSNK1G2 PDCD1 CHRNA7

Column: srep07857-s2.xls-SI_04_SCNA_SNP_genes_del-Unnamed_14
Caption: Supplementary InformationSupplementary tables
Genes (19): CYLD BTD AMY1C BNIP3L RPL22 CHRNA7 GREM1 SERPINA6 BBS1 RCBTB2 MYO10 PPP1R7 DACH1 ATP1B3 CFD BTG1 CKMT1B DPEP1 CDC25C

Column: srep07857-s2.xls-SI_04_SCNA_SNP_genes_del-Unnamed_15
Caption: Supplementary InformationSupplementary tables
Genes (18): PER2 CHRNA2 FANCA ATP6V1A SCNN1D ENTPD5 BDNF ARID3A SCARB1 CKMT1B KLF13 AMY2A CYP19A1 CLN5 GNAO1 NDUFS6 CDX1 DCT

Column: srep07857-s2.xls-SI_04_SCNA_SNP_genes_del-Unnamed_16
Caption: Supplementary InformationSupplementary tables
Genes (18): CYP19A1 DUT HDAC4 ATR SKI GPR183 CMKLR1 CLU AMY2B CACNA1D GOT2 CPB2 SERPING1 CSF1R EFNA2 FOXF1 FOXN3 MTMR10

Column: srep07857-s2.xls-SI_04_SCNA_SNP_genes_del-Unnamed_17
Caption: Supplementary InformationSupplementary tables
Genes (18): CSNK1A1 DACH1 CTSB TP73 FOXL1 RHOC SDHA CHGA DUT COX6A1 EPB42 SLC25A20 EDNRB FARP2 BCHE KIFC3 ELANE NSMCE3

Column: srep07857-s2.xls-SI_04_SCNA_SNP_genes_del-Unnamed_18
Caption: Supplementary InformationSupplementary tables
Genes (19): CTNNA1 DCT CKB GAMT MMP2 ATP1A1 MRPL49 DEFA1 FBN1 CRY1 FOXC2 EFNB2 BCL6 SLC6A3 STK25 EPB42 CHRFAM7A CAMP TNFRSF4

Column: srep07857-s2.xls-SI_04_SCNA_SNP_genes_del-Unnamed_19
Caption: Supplementary InformationSupplementary tables
Genes (18): CAV3 ELF1 BDH1 GALNS CSRP2 ATP5PB CAPN10 SLC9A3 FGF7 ZNHIT2 FBN1 MKNK2 MMP15 CRIP1 MMP23B GPR183 DEFA3 DIAPH1

Column: srep07857-s2.xls-SI_04_SCNA_SNP_genes_del-Unnamed_20
Caption: Supplementary InformationSupplementary tables
Genes (18): BRDT DAO SRD5A1 MPPED2 DRC4 MT1A FOXL2 GPX4 EDNRB ERCC5 DEFA4 DPYSL3 CCK GABPB1 MMP23B PASK FGF7 CRIP2

Column: srep07857-s2.xls-SI_04_SCNA_SNP_genes_del-Unnamed_21
Caption: Supplementary InformationSupplementary tables
Genes (19): CAPZA1 GZMM DCN GABPB1 MT1B CASR SLC26A2 DEFA5 ATG4B GCSH ESD DIO2 ELF1 ARHGAP11B ENTPD3 GABRA5 TERT MYRF KCNAB2

Column: srep07857-s2.xls-SI_04_SCNA_SNP_genes_del-Unnamed_22
Caption: Supplementary InformationSupplementary tables
Genes (19): DEFA6 HBEGF DIO3 TMEM258 EPYC TNFRSF25 TRIO ESD GABRB3 GABRA5 HSBP1 F7 CDC25A OTUD7A MT1E CBLB CASQ2 SNED1 OAZ1

Column: srep07857-s2.xls-SI_04_SCNA_SNP_genes_del-Unnamed_23
Caption: Supplementary InformationSupplementary tables
Genes (18): SEMA5A PALM TNFRSF14 DEFB1 GABRG3 HSD17B2 DLST CISH F10 CD2 CD80 DAGLA IFT54 FGF9 DTX1 GABRB3 EBF1 MT1F

Column: srep07857-s2.xls-SI_04_SCNA_SNP_genes_del-Unnamed_24
Caption: Supplementary InformationSupplementary tables
Genes (18): DUSP6 CAPN1 GABRG3 CCR1 EGR1 ANO7 CD86 IRF8 MT1G DYNC1H1 POLR2E CD53 DEFB4A TNFRSF18 GOLGA8G GALK2 TRIP13 FGF14

Column: srep07857-s2.xls-SI_04_SCNA_SNP_genes_del-Unnamed_25
Caption: Supplementary InformationSupplementary tables
Genes (18): CAT CD47 MT1H EIF2B1 GANC EIF2S1 CCR3 AGXT DPYSL2 GPC5 ETF1 MAF ISG15 POLRMT PDCD6 GALK2 FMN1 CD58

Column: srep07857-s2.xls-SI_04_SCNA_SNP_genes_del-Unnamed_26
Caption: Supplementary InformationSupplementary tables
Genes (15): DUSP4 GANC FOXO1 MC1R CCR4 CHI3L2 ELK3 EIF5 AP2M1 PLCH2 FABP6 CD5 GATM THAP4 PRTN3

Column: srep07857-s2.xls-SI_04_SCNA_SNP_genes_del-Unnamed_27
Caption: Supplementary InformationSupplementary tables
Genes (17): EGR3 FAT2 MVD GAS6 GATM STX2 CCR5 CEP104 CD6 MT1M CLCN2 BASP1 FLT1 GCHFR CLCA1 PTBP1 ANKMY1

Column: srep07857-s2.xls-SI_04_SCNA_SNP_genes_del-Unnamed_28
Caption: Supplementary InformationSupplementary tables
Genes (17): CHMP1A FGF1 CCR8 CP SCLY KLHL21 CNN3 DMTN PDIA3 GOLGA3 GCHFR MS4A1 FLT3 RPS15 SLC12A7 EML1 GPR18

Column: srep07857-s2.xls-SI_04_SCNA_SNP_genes_del-Unnamed_29
Caption: Supplementary InformationSupplementary tables
Genes (17): GABRA1 SLC35E2B MLNR ASB1 PLCG2 CPA3 MT1X GTF2H3 MS4A3 ERH TENT4A STK11 GJA3 PDIA3 COL11A1 HDC EPHX2

Column: srep07857-s2.xls-SI_04_SCNA_SNP_genes_del-Unnamed_30
Caption: Supplementary InformationSupplementary tables
Genes (18): HES6 TCF3 GTF2F2 HDC ONECUT1 RPL13 CLN8 CSF1 MT2A GJB2 CPB1 COL7A1 CD44 ESR2 HAL TPPP GABRA6 RER1

Column: srep07857-s2.xls-SI_04_SCNA_SNP_genes_del-Unnamed_31
Caption: Supplementary InformationSupplementary tables
Genes (17): ACOT7 HPD EXOC3 ESRRB MADCAM1 CTBS CPN2 ONECUT1 MT3 SPG7 CD59 RNPEPL1 CTNNB1 GOLGA8F EXTL3 GPR12 GABRB2

Column: srep07857-s2.xls-SI_04_SCNA_SNP_genes_del-Unnamed_32
Caption: Supplementary InformationSupplementary tables
Genes (17): GAL3ST2 CX3CR1 ITPKA HTR2A PTK2B GAN FNTB GABRG2 CCT5 IGF1 GPR18 PHKB CFL1 SF3A2 DBT ICMT CRYGS

Column: srep07857-s2.xls-SI_04_SCNA_SNP_genes_del-Unnamed_33
Caption: Supplementary InformationSupplementary tables
Genes (18): IVD FOS ITPKA PLPP2 DPYD KCNC2 CHD5 GFRA3 CSTA SLC7A5 MLNR FDFT1 FBXL7 MAB21L4 POLR2C CHKA CYP8B1 ING1

Column: srep07857-s2.xls-SI_04_SCNA_SNP_genes_del-Unnamed_34
Caption: Supplementary InformationSupplementary tables
Genes (18): LTA4H GLRA1 CDK10 DR1 GTF2F2 FGL1 FUT8 ICE1 ILKAP DGKG LIPC NOC2L DAG1 RBL2 AP3D1 IVD KPNA3 CHRM1

Column: srep07857-s2.xls-SI_04_SCNA_SNP_genes_del-Unnamed_35
Caption: Supplementary InformationSupplementary tables
Genes (17): GM2A OR4F3 DAZL MED16 ING5 GALC LIPC MBTPS1 IPO5 GATA4 GTF3A CHRM4 LTK S1PR1 SALL1 DLG1 LUM

Column: srep07857-s2.xls-SI_04_SCNA_SNP_genes_del-Unnamed_36
Caption: Supplementary InformationSupplementary tables
Genes (16): TAF1C CCL17 IRX4 GPX2 GFRA2 FSTL3 MAP1A ARHGEF16 CELSR2 GPX3 LTK DNASE1L3 DRD3 KITLG LAMP1 CNTF

Column: srep07857-s2.xls-SI_04_SCNA_SNP_genes_del-Unnamed_37
Caption: Supplementary InformationSupplementary tables
Genes (18): EXTL2 GSTZ1 MEIS2 TWIST2 CCL22 DOCK3 SSU72 USP10 MMP17 LCP1 COX8A TAS2R1 DVL3 APC2 HMGB1 GNRH1 MAP1A GRIA1

Column: srep07857-s2.xls-SI_04_SCNA_SNP_genes_del-Unnamed_38
Caption: Supplementary InformationSupplementary tables
Genes (18): MEIS2 ABCA7 CPT1A ECT2 WRAP73 F3 NR3C1 GTF2A1 LIG4 RETREG1 MSI1 VPS9D1 HTR2A NEU4 MFAP1 GSR CX3CL1 DUSP7

Column: srep07857-s2.xls-SI_04_SCNA_SNP_genes_del-Unnamed_39
Caption: Supplementary InformationSupplementary tables
Genes (18): CELSR3 HARS1 LMO7 MTERF4 SDF4 EHHADH MFAP1 SIAH1 GBP1 CRY2 OTULINL GTF2E2 UQCR11 KIAA0513 TRPM1 BRF1 MVK PDX1

Column: srep07857-s2.xls-SI_04_SCNA_SNP_genes_del-Unnamed_40
Caption: Supplementary InformationSupplementary tables
Genes (18): HMMR SLC6A2 TRPM1 FANCD2 PIEZO1 SBNO2 EIF4A2 GBP2 MAB21L1 NSUN2 MYO5A MYBPC1 MXRA8 CST6 HIF1A OTOS LOXL2 KPNA3

Column: srep07857-s2.xls-SI_04_SCNA_SNP_genes_del-Unnamed_41
Caption: Supplementary InformationSupplementary tables
Genes (18): HES2 HSPA9 NDN CSTF3 LPL COPS9 IPO5 HSPA2 ATP2C2 CEP72 FBLN2 SMAD9 EIF4G1 ARHGAP45 GBP3 MYO5A SLC12A3 MYF5

Column: srep07857-s2.xls-SI_04_SCNA_SNP_genes_del-Unnamed_42
Caption: Supplementary InformationSupplementary tables
Genes (18): SHC2 INTS11 ANKH MYF6 NDST1 FHIT GFI1 HSP90AA1 NEK3 EPHB1 ADGRG1 NDN CTNND1 MSR1 CLEC3A LCP1 OR6B3 NEDD4

Column: srep07857-s2.xls-SI_04_SCNA_SNP_genes_del-Unnamed_43
Caption: Supplementary InformationSupplementary tables
Genes (17): CTSW OCA2 NEDD4 MPHOSPH6 PRDM9 N4BP1 DAZAP1 HTR4 EPHB3 FLNB MSRA GCLM PCCA IFI27 C1orf159 MYL2 LMO7

Column: srep07857-s2.xls-SI_04_SCNA_SNP_genes_del-Unnamed_44
Caption: Supplementary InformationSupplementary tables
Genes (17): NEFM AURKAIP1 PPP1R12A GNAI3 PCDH8 PLCB2 MAB21L1 IK DDB1 NUP93 EMC8 ETV5 OCA2 AHRR ITPK1 GLB1 FGF22

Column: srep07857-s2.xls-SI_04_SCNA_SNP_genes_del-Unnamed_45
Caption: Supplementary InformationSupplementary tables
Genes (17): PLCB2 MRPL20 GNAI2 GNAT2 NEFL TUBB3 JAG2 DDB2 NAP1L1 PCDH9 MECOM MRPL36 HERPUD1 SMAD9 SPMAP2 MAPK6 IL9

Column: srep07857-s2.xls-SI_04_SCNA_SNP_genes_del-Unnamed_46
Caption: Supplementary InformationSupplementary tables
Genes (17): ATAD3A MAPK6 KLC1 IRX5 EEF1G NFYB RAB27A POU4F1 BRD9 MIPEP IL12B PRDM7 GNAT1 LSM7 GNG5 FGF12 NKX3-1

Column: srep07857-s2.xls-SI_04_SCNA_SNP_genes_del-Unnamed_47
Caption: Supplementary InformationSupplementary tables
Genes (17): NEK3 DNAJC3 GAP43 PCM1 ELF5 ITK FASTKD3 RAB27A MON1B GOLGA4 RAD51 DNAJA2 NOS1 LTBP2 GSTM1 PANK4 MBD3

Column: srep07857-s2.xls-SI_04_SCNA_SNP_genes_del-Unnamed_48
Caption: Supplementary InformationSupplementary tables
Genes (18): XCR1 MARK2 IRX1 DNAJC11 GSTM2 LECT2 KATNB1 DUSP28 NTS PDGFRL RAD51 RYR3 TCF25 MIER2 GATA2 MARK3 PABPC3 RAP2A

Column: srep07857-s2.xls-SI_04_SCNA_SNP_genes_del-Unnamed_49
Caption: Supplementary InformationSupplementary tables
Genes (18): ZCCHC14 ESPNL SCG5 ESRRA RB1 AJAP1 ZDHHC11 PCCA OAS1 GPX1 MAX PNOC RYR3 SMAD5 PCSK4 GSTM3 GHSR ZNF267

Column: srep07857-s2.xls-SI_04_SCNA_SNP_genes_del-Unnamed_50
Caption: Supplementary InformationSupplementary tables
Genes (17): PPP2CB OAS2 NUDT21 GOLGB1 MFAP3 PCDH8 GRM2 AQP12A GSE1 ATXN3 GSTM4 LPCAT1 RFC3 FAM174C SLC12A1 EXT2 SCG5

Column: srep07857-s2.xls-SI_04_SCNA_SNP_genes_del-Unnamed_51
Caption: Supplementary InformationSupplementary tables
Genes (18): GP5 PCDH9 F2 PLEKHG5 GSTM5 PLEKHJ1 SLC12A1 ATMIN CNOT1 GRM7 MAP3K9 NDUFA2 RFXAP CLPTM1L SNRPN OAS3 PPP2R2A KLHL30

Column: srep07857-s2.xls-SI_04_SCNA_SNP_genes_del-Unnamed_52
Caption: Supplementary InformationSupplementary tables
Genes (18): BTBD2 PPP3CC GTF2B LRRC47 SNRPN FANCF HRH1 P2RX4 ALDH6A1 OR6B2 GRK1 UBL3 GP9 SORD ROPN1L NEUROG1 ZNF423 COTL1

Column: srep07857-s2.xls-SI_04_SCNA_SNP_genes_del-Unnamed_53
Caption: Supplementary InformationSupplementary tables
Genes (15): MED10 SFTPC POU4F1 HYAL1 P2RX7 MTHFD1 SPINT1 RPGRIP1L HES4 FAU MLYCD RNF126 GSK3B SORD HSD3B1

Column: srep07857-s2.xls-SI_04_SCNA_SNP_genes_del-Unnamed_54
Caption: Supplementary InformationSupplementary tables
Genes (17): WDR18 NDUFB1 PEBP1 ARL2BP SLC10A2 MS4A2 SPINT1 SLC7A2 CPNE7 DNAJC3 PRDM16 IL5RA GTF2E1 NKD2 SRP14 PCDH1 HSD3B2

Column: srep07857-s2.xls-SI_04_SCNA_SNP_genes_del-Unnamed_55
Caption: Supplementary InformationSupplementary tables
Genes (17): PCDHGC3 VWA1 SRP14 IGSF3 SLC18A1 REXO1 OTULIN FEN1 GYG1 PAH RAP2A IL17C ORC6 SLC15A1 TCF12 IMPDH2 SERPINA5

Column: srep07857-s2.xls-SI_04_SCNA_SNP_genes_del-Unnamed_56
Caption: Supplementary InformationSupplementary tables
Genes (18): NADK PAWR FKBP2 ANKRD11 TP53TG3 HCLS1 SOX1 RB1 THBS1 PRR21 PLPPR3 PGF ZNF622 CCN1 IRAK2 TCF12 STC1 PDE6A

Column: srep07857-s2.xls-SI_04_SCNA_SNP_genes_del-Unnamed_57
Caption: Supplementary InformationSupplementary tables
Genes (16): THBS1 KCNA2 SERPINA1 HGD MMEL1 RFC3 ITGA9 FOLH1 TFDP1 PDGFRB TJP1 OSGIN1 AQP12B OR4F17 FZD3 CDK17

Column: srep07857-s2.xls-SI_04_SCNA_SNP_genes_del-Unnamed_58
Caption: Supplementary InformationSupplementary tables
Genes (18): PFDN1 KCNA3 TJP1 HRG TOX3 GINS2 D2HGDH SLC25A3 TUSC3 CCDC127 ABHD17A TP53BP1 TPP2 RFXAP ITIH1 FSHB OR4F5 SERPINA4

Column: srep07857-s2.xls-SI_04_SCNA_SNP_genes_del-Unnamed_59
Caption: Supplementary InformationSupplementary tables
Genes (17): PIGH HES1 TPT1 KCNA10 NOL9 FTH1 UBXN8 TRAPPC2L ITIH3 TP53BP1 PITX1 TYRO3 CFAP263 PLA2G1B KLF16 UBE2QL1 RNF6

Column: srep07857-s2.xls-SI_04_SCNA_SNP_genes_del-Unnamed_60
Caption: Supplementary InformationSupplementary tables
Genes (16): TNKS UBE3A CFAP90 POU4F3 KCNC4 TYRO3 IL1RAP DOT1L TRPC4 GAS2 CFAP20 PMCH RPL21 ITIH4 WWOX PPP2R5C

Column: srep07857-s2.xls-SI_04_SCNA_SNP_genes_del-Unnamed_61
Caption: Supplementary InformationSupplementary tables
Genes (15): POLE PPP2R5E BCO1 IL12A ITPR1 MKRN3 KISS1R UBE3A KCND3 ATPSCKMT UCHL3 MORN1 PPP2CA ADAM7 BRD7

Column: srep07857-s2.xls-SI_04_SCNA_SNP_genes_del-Unnamed_62
Caption: Supplementary InformationSupplementary tables
Genes (16): CMBL TNFRSF10D MOV10 MKRN3 SGCG ZIC2 PLLP PPP2R2B PRKCH PPP1CC SLC30A4 ITGB5 NECAB2 LAMB2 CPTP GNG3

Column: srep07857-s2.xls-SI_04_SCNA_SNP_genes_del-Unnamed_63
Caption: Supplementary InformationSupplementary tables
Genes (15): TAS1R1 SLC30A4 PRKAB1 PLEKHG4B STK24 RPSA LGMN KNG1 SLC7A1 KLHDC4 MSH4 PURA MIDN GSTP1 TNFRSF10C

Column: srep07857-s2.xls-SI_04_SCNA_SNP_genes_del-Unnamed_64
Caption: Supplementary InformationSupplementary tables
Genes (15): KPNA1 R3HDM4 NGF LTF SLC15A1 PSMD9 DEF8 OR4F16 TNFRSF10B EIF3J PSEN1 RPS14 SLC29A2 LPCAT2 CUL4A

Column: srep07857-s2.xls-SI_04_SCNA_SNP_genes_del-Unnamed_65
Caption: Supplementary InformationSupplementary tables
Genes (17): EIF3J TNFRSF10A HEATR3 KPNA4 TMEM259 IRX2 PSMC1 MAP4 DNAJC4 JMJD7-PLA2G4B TPT1 PTPN11 BANP CCNL2 SGCD TNFSF11 NHLH2

Column: srep07857-s2.xls-SI_04_SCNA_SNP_genes_del-Unnamed_66
Caption: Supplementary InformationSupplementary tables
Genes (17): JMJD7-PLA2G4B ADAMTS16 SLC38A7 MLH1 IRS2 SNAP23 LPP TPGS1 ABCD4 ESPN NRAS FGF17 ZDHHC7 IGHMBP2 TRPC4 SKP1 PXMP2

Column: srep07857-s2.xls-SI_04_SCNA_SNP_genes_del-Unnamed_67
Caption: Supplementary InformationSupplementary tables
Genes (16): MOBP LSAMP INCENP ALDH1A2 SNAP23 CENPN TUBA3C PXN DOK2 REEP6 OGFOD1 SLC6A7 RAD51B OVGP1 TAS1R3 SCEL

Column: srep07857-s2.xls-SI_04_SCNA_SNP_genes_del-Unnamed_68
Caption: Supplementary InformationSupplementary tables
Genes (16): ATAD3B SUCLA2 RAN TM4SF1 DOK4 UCHL3 SPARC CMC2 PRKACB ALDH1A2 MOK MST1 MTMR7 HERC2 CD82 IZUMO4

Column: srep07857-s2.xls-SI_04_SCNA_SNP_genes_del-Unnamed_69
Caption: Supplementary InformationSupplementary tables
Genes (15): PLEKHN1 HERC2 JPH3 MST1R SPINK1 VPS35 MYOM2 PKN2 RFC5 SEL1L SNURF SCAMP4 KCNA4 ZIC2 MBNL1

Column: srep07857-s2.xls-SI_04_SCNA_SNP_genes_del-Unnamed_70
Caption: Supplementary InformationSupplementary tables
Genes (16): VAT1L MCM2 COQ9 SRSF5 ZMYM2 TSC22D1 SPOCK1 SNURF USP8 PSMA5 PERM1 RFX4 FADS1 MYD88 DLGAP2 ADAT3

Column: srep07857-s2.xls-SI_04_SCNA_SNP_genes_del-Unnamed_71
Caption: Supplementary InformationSupplementary tables
Genes (17): USP8 MYL3 GRIN3B CFAP74 SLC28A2 FADS3 TAF7 MEAK7 SLC6A19 SLC8A3 MFHAS1 MELTF PROZ RPL6 CIAPIN1 IFT88 PTGFR

Column: srep07857-s2.xls-SI_04_SCNA_SNP_genes_del-Unnamed_72
Caption: Supplementary InformationSupplementary tables
Genes (16): CCPG1 WFDC1 JSRP1 LMO2 RPLP0 STK24 NKTR ARHGEF7 THAP3 PTGFRN ZNF319 ENTPD4 MLF1 TCF7 SLC10A1 SLC28A2

Column: srep07857-s2.xls-SI_04_SCNA_SNP_genes_del-Unnamed_73
Caption: Supplementary InformationSupplementary tables
Genes (15): SNAPC1 OGG1 TCOF1 MOB3A MTHFSD NOD2 COPS2 ABCD3 LRP4 CDC16 TNFSF11 MME CCPG1 CLIP1 ARHGEF10

Column: srep07857-s2.xls-SI_04_SCNA_SNP_genes_del-Unnamed_74
Caption: Supplementary InformationSupplementary tables
Genes (17): TGFBI RABGGTB MISP COPS2 CD200 SPTB DBNDD1 PHYHIP ATXN2 SLC6A18 OXTR CCNA1 ACAP3 TGM5 LRP5 SCEL TENT4B

Column: srep07857-s2.xls-SI_04_SCNA_SNP_genes_del-Unnamed_75
Caption: Supplementary InformationSupplementary tables
Genes (17): PDHB MUC4 CLDN10 TTC1 AKTIP LTBP3 LRRC14B SELPLG PIGB PLK5 RAP1A SUCLA2 TGFB3 KBTBD11 UBE2J2 TGM5 KLHL36

Column: srep07857-s2.xls-SI_04_SCNA_SNP_genes_del-Unnamed_76
Caption: Supplementary InformationSupplementary tables
Genes (14): PUSL1 PIGB PFKFB4 CAPRIN1 TNFAIP2 C2CD4C SFSWAP GINS3 SORBS3 MYLK FBXO31 PPIP5K1 DCLK1 UBE2B

Column: srep07857-s2.xls-SI_04_SCNA_SNP_genes_del-Unnamed_77
Caption: Supplementary InformationSupplementary tables
Genes (15): SNRPF UBE2D2 NDRG4 PPIP5K1 NCK1 TSC22D1 CMIP RPL5 ITGBL1 PLCD1 MDK TRAF3 B3GALT6 NPM2 AQR

Column: srep07857-s2.xls-SI_04_SCNA_SNP_genes_del-Unnamed_78
Caption: Supplementary InformationSupplementary tables
Genes (16): SYT1 DLC1 AQR TSHR SORT1 FTO TPRG1L CDT1 SECISBP2L MEN1 NDUFB4 TM9SF2 PLXNB1 VDAC1 CCNA1 C19orf25

Column: srep07857-s2.xls-SI_04_SCNA_SNP_genes_del-Unnamed_79
Caption: Supplementary InformationSupplementary tables
Genes (15): IRX6 ATP8B3 SPAG11B ARHGAP11A WNT8A SECISBP2L TBX5 MAP1LC3B NDUFB5 ITM2B VRK1 PPARG PRXL2B CLDN10 SCGB2A1

Column: srep07857-s2.xls-SI_04_SCNA_SNP_genes_del-Unnamed_80
Caption: Supplementary InformationSupplementary tables
Genes (16): SCGB2A2 WARS1 ACTRT2 PRKAR2A TBX3 SLC16A1 ARHGAP11A OPA1 IRX3 CBARP LCMT2 MTRF1 DYNLRB2 NME5 MTMR6 DCTN6

Column: srep07857-s2.xls-SI_04_SCNA_SNP_genes_del-Unnamed_81
Caption: Supplementary InformationSupplementary tables
Genes (15): LCMT2 HSDL1 MAP3K11 UTP14C DCLK1 SLC12A6 XRCC3 HNF1A STXBP3 CLDN11 MIB2 PNMA2 PRKCD EIF4EBP3 USB1

Column: srep07857-s2.xls-SI_04_SCNA_SNP_genes_del-Unnamed_82
Caption: Supplementary InformationSupplementary tables
Genes (17): ANKRD33B ADAM28 CIMAP1D SHCBP1 YY1 CRISPLD2 SYCP1 PCDHGB4 SLC12A6 TBC1D4 ZMYM5 SAMD11 PTH1R P2RY1 BCL2L10 MYBPC3 TDG

Column: srep07857-s2.xls-SI_04_SCNA_SNP_genes_del-Unnamed_83
Caption: Supplementary InformationSupplementary tables
Genes (15): ZBTB25 ITGBL1 TMPO PAK2 PTPRG TAF13 BCL2L10 GPC6 SPIRE2 NDUFS3 ADAMTSL5 SETD6 CDC23 RASGRP1 RBPMS

Column: srep07857-s2.xls-SI_04_SCNA_SNP_genes_del-Unnamed_84
Caption: Supplementary InformationSupplementary tables
Genes (15): ZNF469 PHF13 ADAM19 SERF2 KL NDUFS7 RASGRP1 PSME3IP1 PCCB LZTS1 NR2C1 NDUFV1 DPF3 TBX15 MBNL2

Column: srep07857-s2.xls-SI_04_SCNA_SNP_genes_del-Unnamed_85
Caption: Supplementary InformationSupplementary tables
Genes (16): RAB5A SERF2 HDAC3 NDUFS8 CHD9 PCYT1A TM9SF2 TGFBR3 HSP90B1 GPR68 GNB5 XPO7 CCDC27 CNTNAP4 FARP1 PEAK3

Column: srep07857-s2.xls-SI_04_SCNA_SNP_genes_del-Unnamed_86
Caption: Supplementary InformationSupplementary tables
Genes (14): PTTG1 OSBP PFN2 TXNRD1 ITM2B TCL1A CALML6 ITFG1 LPAR6 RAF1 TSHB GNB5 ARPP19 TRIM35

Column: srep07857-s2.xls-SI_04_SCNA_SNP_genes_del-Unnamed_87
Caption: Supplementary InformationSupplementary tables
Genes (16): RHOBTB2 GPR65 ARPP19 VCAM1 NETO2 ONECUT3 SLC25A15 CNOT8 RARB SERPINI1 OVOL1 MTRF1 SLC27A2 ZNF276 UBC FAAP20

Column: srep07857-s2.xls-SI_04_SCNA_SNP_genes_del-Unnamed_88
Caption: Supplementary InformationSupplementary tables
Genes (15): UTP14C NUMB ATAD3C HAND1 P2RX3 LONP2 LHFPL6 SERPINI2 KCNG4 KIF13B WNT2B SLC27A2 GPR176 MEX3D UBE2N

Column: srep07857-s2.xls-SI_04_SCNA_SNP_genes_del-Unnamed_89
Caption: Supplementary InformationSupplementary tables
Genes (13): PIK3CA PAX6 NUP58 SDR42E1 ADAM21 UNG NLRC5 PSD3 TRIM13 CSDE1 MED7 GPR176 RPL15

Column: srep07857-s2.xls-SI_04_SCNA_SNP_genes_del-Unnamed_90
Caption: Supplementary InformationSupplementary tables
Genes (15): EVI5 TTLL10 PC ZNF10 RPL29 TBC1D4 LEPROTL1 MYOT OIP5 MRPS31 PIK3CB DRC7 PRSS57 PKD1L2 ADAM20

Column: srep07857-s2.xls-SI_04_SCNA_SNP_genes_del-Unnamed_91
Caption: Supplementary InformationSupplementary tables
Genes (14): SPRY2 RNF166 SLC39A14 ZNF26 BAHD1 CDC7 NPHP4 OIP5 GPC6 PLD1 NRG2 CAPNS2 PGA5 RPL32

Column: srep07857-s2.xls-SI_04_SCNA_SNP_genes_del-Unnamed_92
Caption: Supplementary InformationSupplementary tables
Genes (15): MT4 DLK1 LINGO3 BAHD1 ABCC4 SATB1 FBXO25 C16orf46 PLCB3 BCAR3 FRY ZNF84 CXCL14 PLOD2 FAN1

Column: srep07857-s2.xls-SI_04_SCNA_SNP_genes_del-Unnamed_93
Caption: Supplementary InformationSupplementary tables
Genes (13): MBNL2 FGF20 GPT2 DNAAF1 SCN5A FAN1 ZNF140 MACROH2A1 POLR2G CCNK CEP152 PLS1 TTF2

Column: srep07857-s2.xls-SI_04_SCNA_SNP_genes_del-Unnamed_94
Caption: Supplementary InformationSupplementary tables
Genes (14): C1orf174 PPP1CA SCN10A SPATA2L MAPKBP1 FARP1 DCAF5 CEP152 LMO4 ABCC11 PLSCR1 ADAMDEC1 TUBGCP3 ALX1

Column: srep07857-s2.xls-SI_04_SCNA_SNP_genes_del-Unnamed_95
Caption: Supplementary InformationSupplementary tables
Genes (15): RNF14 CNOT7 PLXNA1 SPATA33 ALKBH1 GOLGA8A KLHL17 PPP2R5B NKD1 LPAR6 PIBF1 SEC13 CDC14A CDK2AP1 MAPKBP1

Column: srep07857-s2.xls-SI_04_SCNA_SNP_genes_del-Unnamed_96
Caption: Supplementary InformationSupplementary tables
Genes (15): SLC25A15 TMEM240 EIF2B2 SEMA3F ZC3H18 OLFM4 GOLGA8A PRG2 POLR2H ZDHHC2 RTCA RTF1 CLINT1 RSPRY1 BRAP

Column: srep07857-s2.xls-SI_04_SCNA_SNP_genes_del-Unnamed_97
Caption: Supplementary InformationSupplementary tables
Genes (15): RTF1 TMEM52 POSTN MYLK3 PCDHGA8 LHFPL6 MTA1 FUBP1 PSMC3 PPP1R2 CDYL2 SLC25A37 ULK1 CYFIP1 SETMAR

Column: srep07857-s2.xls-SI_04_SCNA_SNP_genes_del-Unnamed_98
Caption: Supplementary InformationSupplementary tables
Genes (15): TRIM13 TNFSF13B SCARA3 SLC38A8 AGRN BCL10 PCDHA9 PNMA1 PTPRCAP CCDC102A CYFIP1 PPP2R3A SLC6A1 EEA1 MGA

Column: srep07857-s2.xls-SI_04_SCNA_SNP_genes_del-Unnamed_99
Caption: Supplementary InformationSupplementary tables
Genes (15): SLC22A31 MGA RPS6KA5 SLC16A4 SARAF ABCC12 PTPRJ SUGT1 USPL1 SLC6A6 MATR3 PRKCI DMXL2 RASAL1 GPR153

Column: srep07857-s2.xls-SI_04_SCNA_SNP_genes_del-Unnamed_100
Caption: Supplementary InformationSupplementary tables
Genes (14): TRIP11 SLC6A11 MASP1 CNMD DELE1 CD101 KCTD9 PYGM PPFIA2 VPS39 C16orf78 DMXL2 MRPS31 C1QTNF12

Column: srep07857-s2.xls-SI_04_SCNA_SNP_genes_del-Unnamed_101
Caption: Supplementary InformationSupplementary tables
Genes (12): SOX21 VPS39 NRXN3 RAB3IL1 SMARCC1 ENTREP2 JAKMIP2 MAPKAPK5 PINX1 HES5 PSMD2 SPRY2

Column: srep07857-s2.xls-SI_04_SCNA_SNP_genes_del-Unnamed_102
Caption: Supplementary InformationSupplementary tables
Genes (14): SNX20 ZFPM1 MAP4K2 ARHGAP29 DDX46 WBP4 AKAP5 ABCC4 DENR PTX3 AP4E1 STAC PIWIL2 ENTREP2

Column: srep07857-s2.xls-SI_04_SCNA_SNP_genes_del-Unnamed_103
Caption: Supplementary InformationSupplementary tables
Genes (13): ELP3 NEK4 CCNDBP1 OASL RNF207 AKAP11 SAP18 SLC23A1 AP4E1 RAD9A RAP2B SPTLC2 ADAD2

Column: srep07857-s2.xls-SI_04_SCNA_SNP_genes_del-Unnamed_104
Caption: Supplementary InformationSupplementary tables
Genes (14): DYNLL1 INTS10 CCNDBP1 CPNE2 BAG5 ADAMTS18 CLCA2 HES3 EID1 SYN2 KLF12 GNPDA1 RAG1 RARRES1

Column: srep07857-s2.xls-SI_04_SCNA_SNP_genes_del-Unnamed_105
Caption: Supplementary InformationSupplementary tables
Genes (14): HS2ST1 ADGRG5 NPAP1 SRSF9 EXOSC8 N4BP2L2 RAG2 TCTA RNF223 SRA1 EID1 ATP5MJ RASA2 CCDC25

Column: srep07857-s2.xls-SI_04_SCNA_SNP_genes_del-Unnamed_106
Caption: Supplementary InformationSupplementary tables
Genes (13): KIF20A CRIPTO RASA3 GALNT4 RBP1 HYPK PRSS54 NPAP1 PIBF1 LRIG2 RAPSN CDC42BPB AGPAT5

Column: srep07857-s2.xls-SI_04_SCNA_SNP_genes_del-Unnamed_107
Caption: Supplementary InformationSupplementary tables
Genes (14): OLFM4 INTS9 HYPK CES5A PLPPR4 TGM4 RBP2 G3BP1 FNDC3A ZNF778 TCL1B PLAAT4 TMEM87A CRADD

Column: srep07857-s2.xls-SI_04_SCNA_SNP_genes_del-Unnamed_108
Caption: Supplementary InformationSupplementary tables
Genes (14): CSGALNACT1 POSTN HRK RPAP1 TMEM87A APBB3 ACSF3 ADGRG3 DZIP1 RFC4 RGS6 PIGK RBM4 TGFBR2

Column: srep07857-s2.xls-SI_04_SCNA_SNP_genes_del-Unnamed_109
Caption: Supplementary InformationSupplementary tables
Genes (12): TSPAN2 SUSD6 HR THRB ANKRD65 RCN1 TNIP1 CNEP1R1 GJB6 DIS3 RHO RPAP1

Column: srep07857-s2.xls-SI_04_SCNA_SNP_genes_del-Unnamed_110
Caption: Supplementary InformationSupplementary tables
Genes (10): LIN7A NUDT7 RELA PBK TIMP4 HSPH1 BCAS2 PYGO1 SLU7 MYO16

Column: srep07857-s2.xls-SI_04_SCNA_SNP_genes_del-Unnamed_111
Caption: Supplementary InformationSupplementary tables
Genes (13): RPL35A BLOC1S6 PYGO1 TKT MYCBP2 SOCS2 WASF3 SEC24A SNAI3 WARS2 AREL1 DPF2 ZNF395

Column: srep07857-s2.xls-SI_04_SCNA_SNP_genes_del-Unnamed_112
Caption: Supplementary InformationSupplementary tables
Genes (13): ROM1 VWA8 RPN1 CIBAR2 CEPT1 CLEC3B GREM1 TECPR2 FAXDC2 HCAR3 BLOC1S6 SUGT1 DEFB103B

Column: srep07857-s2.xls-SI_04_SCNA_SNP_genes_del-Unnamed_113
Caption: Supplementary InformationSupplementary tables
Genes (15): GOLGA5 FAM114A2 GREM1 BIN3 HIP1R TMEM278 CTU2 RPUSD2 RPS6KB2 CNMD ZC3H13 RYK VAV3 SPMIP8 TNNC1

Column: srep07857-s2.xls-SI_04_SCNA_SNP_genes_del-Unnamed_114
Caption: Supplementary InformationSupplementary tables
Genes (14): RASSF9 TUBGCP4 SOX21 PABPN1L SPART TOP2B TEX15 SIPA1 MED6 FNDC10 TRA2B BRD8 LAMTOR5 RPUSD2

Column: srep07857-s2.xls-SI_04_SCNA_SNP_genes_del-Unnamed_115
Caption: Supplementary InformationSupplementary tables
Genes (13): TCERG1 IFI44 SLC1A2 SHOX2 GPHN HDIP1 NR2C2 TUBGCP4 LRCH1 MTUS1 WBP4 SCG3 PIWIL1

Column: srep07857-s2.xls-SI_04_SCNA_SNP_genes_del-Unnamed_116
Caption: Supplementary InformationSupplementary tables
Genes (12): TMOD3 VTI1B UBA7 ATP11A HNRNPA0 AKAP11 SI TRMT9B CABP1 SCG3 AP4B1 SLC3A2

Column: srep07857-s2.xls-SI_04_SCNA_SNP_genes_del-Unnamed_117
Caption: Supplementary InformationSupplementary tables
Genes (12): PHTF1 CCAR2 SPI1 KLF12 UBE2E1 FBLN5 SIAH2 TMOD3 SPINK5 NCOR2 TMOD2 MCF2L

Column: srep07857-s2.xls-SI_04_SCNA_SNP_genes_del-Unnamed_118
Caption: Supplementary InformationSupplementary tables
Genes (14): UBE2E2 TMOD2 SH2D4A CDK11A EHD4 ST6GAL1 EXOSC8 DOCK9 WSCD2 SOX30 SPTBN2 BATF CLMB AHCYL1

Column: srep07857-s2.xls-SI_04_SCNA_SNP_genes_del-Unnamed_119
Caption: Supplementary InformationSupplementary tables
Genes (13): WDR3 TGDS SART3 PDLIM2 SSRP1 SKIL SLC35E2B SIVA1 UBP1 DUOX2 FNDC3A SYNPO EHD4

Column: srep07857-s2.xls-SI_04_SCNA_SNP_genes_del-Unnamed_120
Caption: Supplementary InformationSupplementary tables
Genes (12): NPC2 MAN1A2 USP4 CSMD1 DZIP1 MYEF2 KNTC1 ABLIM3 DUOX2 STX3 SLC2A2 SLITRK5

Column: srep07857-s2.xls-SI_04_SCNA_SNP_genes_del-Unnamed_121
Caption: Supplementary InformationSupplementary tables
Genes (12): MYEF2 EBF2 FBXL3 HMGXB3 NDUFAF1 STX5 SLC15A2 IFI44L UQCRC1 AHSA1 MLEC DIS3
